Paper: PMC8302568
Gene lists read by software from the paper's tables and supplementary files (Rummagene). Names were converted to human gene symbols, whatever the organism studied; row order is not kept.

Column: 41467_2021_24746_MOESM3_ESM.xlsx-Sheet1-Supplementary_Dataset_1_List_of_organ-GEPs_LuGEP_StGEP_HtGEP
Caption: (heart, lung, stomach), a three-step analysis was performed (t-test, confidence interval, quantile comparison). Step **1**  Supplementary dataset 1
Genes (368): B4GALNT3 SCGB1A1 IL18R1 CHCHD10 NPPA TNIP3 SFTPC MS4A15 TCIM DAND5 RBM20 ATP5MC3 CYCS MYOZ2 VWA2 IL33R HACD1 ADGRF5 POPDC2 PALD1 TFF2 NHERF2 MFN2 NDUFAB1 TNNI3K GPRC5A TKTL1 PXDNL CALCRL CXCL17 FMO2 ACTN2 BEND3 PGA5 CYP2S1 NEBL PIGA WWC3 EFCC1 CRIP2 ATP11A TPM1 PIK3C2G NDUFA13 TEK LIPF GCOM1 ATP5MC1 TAMALIN TMEM182 TMEM204 SMAD6 FMO5 SLC39A1 WARS1 ITGB1BP2 REC114 NUMB ATP5MK ANXA10 CLIC6 COX6C NDUFA6 FHOD3 CCKAR ATP5ME MLYCD AQP5 SFTPB ICAM1 C14orf180 ANKRD1 EXOG ATP4A SLCO2A1 IDO1 TMEM126A SFTA2 MYL4 PGA3 GHRL DUSP19 PTPRB STX3 UQCRHL SLC39A8 FOXP4 RGCC CRYAB DENND3 AGTR2 CPT1B VIPR1 ATP5F1A CLEC1A TCF21 ECSIT SLCO4A1 NKD2 GFUS TMEM41B FGFR4 SMIM30 DRAM1 C1orf105 TFPI KCNE2 HMCN1 PLA1A ECSCR LTK MIMS1 SCN10A IGSF5 STARD8 ASB18 NDUFB6 LSMEM2 CD55 NDUFA12 CXCL16 CEMIP2 HGF MEIOSIN NDUFS6 MSN P2RX3 HSPB7 HCN4 ALDH1A1 GKN1 GPRC5C AKR1B10 COX6B1 IL4R PGA4 UQCRB RBMS2 FOXJ1 F2RL3 PDHA1 COX7B NAPSA MYL3 CCDC102B CASQ2 TCF24 HOPX SLC34A2 GGTLC1 NCKAP5 HTR3C SCGB3A2 COXFA4 MARCO EPAS1 LAMP3 TENM2 SLC60A2 NPPB HAND2 PKP2 HRC SCN5A UQCC2 MYBPHL MLF1 TRIM74 LRRC10 DOCK6 SUSD2 FBXL13 OPN5 RS1 CATSPER1 TMEM100 LRRK2 TRIM55 XIRP1 SLC8A1 SFTPA2 LIMD1 COX7C MISFA SLC6A4 RAB8B RAMP3 TBX2 MACF1 SDHA GBGT1 ATP5F1B MUC1 WNT2 RSPO4 RNF145 C9orf152 UQCR11 ACSS1 ADAMTS8 TREM1 TRIM73 TP63 CAPN8 BMPR2 CKMT2 SLIT2 ADPRHL1 CHIA KGD4 BMP10 TBX4 GJA3 GKN2 TIMMDC1 VSIG2 CTSE GANC NDUFS5 TRPV2 CASS4 TUBA3D NDUFB3 GBP4 MTUS2 CAPN9 PDILT FITM2 TNNT2 CMC4 CSRP3 ATP5PO CDC42EP1 MDH1 SLC26A9 PLAUR ACP5 ROS1 TBX5 CCKBR AGER SLC41A1 RTKN2 CLDN18 ATP5PF BAIAP2L1 LBH ANKRD29 BARX1 KLHL31 CLEC5A KCNS3 EGFL6 TNNI3 CD274 TIMM21 NDUFC1 MYLK3 WNT3A FABP3 SFTPA1 THSD1 MYL7 CLGN SBK2 UQCRH MGST3 PDPN MSR1 SLC25A4 KLHL7 CNTD1 XYLT2 MYBPC3 NDUFB1 SMCO1 ALPK2 RILPL1 HSPB2 GRK5 ARL14 NDUFA8 CYSTM1 EIF1B VSIG1 NMRK2 A4GNT MTRR RYR2 MYZAP FPR3 OLR1 CBLIF NDUFA1 CFLAR CD58 OSM ATP4B ADGRL2 SLC5A5 PTGIR ADA PHEX TMEM161B MYH6 SLC9A4 CCDC141 RFLNA TFF1 BCL6B MYH7B LRRC18 FER1L6 ACTC1 NRTN CPA3 PTDSS1 TUBA3E INMT SLC4A2 TECRL NALF2 SBK3 COX4I2 FCN3 LRRC36 TUBA3C NKX2-5 C20orf202 NDUFB5 ESRRG NDNF TAL1 MYH10 MLNR HECW2 CORIN ANKRD22 GPC3 ATP5MF SHROOM4 SFTPD ABCA3 TRPC6 CDH5 TRIM50 S100A1 PGC MUC6 MSRB2 A2M OTULINL EPN1 HAND1 CXCL3 EMP2 PAM SH2D4B ATP5PD HSPB3 ACVRL1 IDH3A GPER1 GNA13 CA9 UNC13B GPR155 PLN

Column: 41467_2021_24746_MOESM5_ESM.xlsx-Fig_S1b-Unnamed_1
Genes (16): HAND2 ONECUT1 NANOG SOX9 GAST NKX2-5 PDX1 TFF2 NKX2-1 TNNT2 GATA4 SOX2 SOX17 MUC5AC SST MUC6

Column: 41467_2021_24746_MOESM5_ESM.xlsx-Fig_S1b-Unnamed_8
Genes (19): LYZ FOXJ1 SCGB1A1 BHLHA15 GHRL GAST PGC GKN1 MYH6 SFTPB SST TFF1 MYL2 ATP4B ATP4A SFTPA1 MYL7 MYH7 MUC5AC
